Paper: PMC8997128
Gene lists read by software from the paper's tables and supplementary files (Rummagene). Names were converted to human gene symbols, whatever the organism studied; row order is not kept.

Column: cancers-14-01752.nxml--Human_Disease
Caption: models for HPS exist, but there is a paucity of zebrafish models for HPS (**Table 1**)  Types of albinism disorders with some relevant mouse and zebrafish modelsLYSTRAB38HPS1AP3B1HPS3HPS4HPS5HPS6DTNBP1BLOC1S3BLOC1S6AP3D1BLOC1S5GPR143TYROCA2TYRP1SLC45A24q24SLC24A5C10ORF11DCT
Genes (17): AP3D1, BLOC1S3, HPS3, HPS4, BLOC1S6, DTNBP1, TYRP1, LYST, GPR143, TYR, SLC24A5, OCA2, HPS6, SLC45A2, BLOC1S5, HPS1, HPS5

Column: cancers-14-01752.nxml--Human_Gene
Genes (20): RAB38, HPS1, SLC45A2, DCT, DTNBP1, HPS6, TYRP1, TYR, HPS4, AP3B1, SLC24A5, HPS3, GPR143, HPS5, LYST, AP3D1, BLOC1S5, BLOC1S6, OCA2, BLOC1S3
